Gene lists read by software from the paper's tables and supplementary files (Rummagene). Names were converted to human gene symbols, whatever the organism studied; row order is not kept.

Genes (189): LAMTOR2, RPL35, VILL, CACFD1, MIGA2, SLC66A1, FCER1A, NCLN, RBP2, NDUFA3, TBC1D13, APEH, PLXNB2, BMP1, DAPK3, ACOX2, HDAC11, EIF3K, B3GNT6, CCDC9, ZNG1A, TFF3, SH2D6, EMILIN1, SF3B5, COL16A1, ATG2A, HAS3, CCL24, ZDHHC12, MFAP4, SHD, PRDX5, CNOT12, CYP2C18, RPS26, SIDT2, HID1, MOV10, DUSP8, SGIP1, FXYD3, RAB11FIP5, GDF15, PLTP, SLC52A3, IHH, POLL, BAP1, RPL36, SCAP, UBE2J1, KCNS3, DNAH1, TOM1, GFUS, TIFA, TMEM39B, GAA, TARS2, VSIR, NHSL3, PTPN22, NDUFA11, COPE, NFIC, MAP3K11, EXOSC4, ITPKC, HES6, CCHCR1, KLHDC3, C1QC, NIBAN2, TMEM150B, CLIC6, MED15, LDHA, ZBTB17, SUFU, LRP1, PLEKHG3, PSMB6, DYNLRB1, STARD3, CBLC, EPHB3, CD69, COMMD4, CDK10, LSR, MOGAT2, MNX1, SERINC2, MT1A, LCN2, EPN1, FTL, AQP1, PATL1, ERBB2, SLC52A1, OSBPL7, KLHL42, IFT43, SQLE, SACK1E, SLC37A4, TIMM17B, SDSL, FOLR2, GBA1, FAM234A, APOBR, SEC14L5, MUC2, WDTC1, ZNF593, ALPI, LZTS2, OAF, PHPT1, MS4A12, MPND, SYT17, KLRD1, GAPDH, BIRC3, ATP2C2, CD160, RAB1B, TMEM54, CADM3, CENPQ, ASL, BET1L, ARRDC1, ATP5MC2, TFPT, BAIAP2L2, HOPX, SERF1B, ELF3, SMIM22, CD8A, CHID1, DEFA5, MVP, FIS1, GRK2, FURIN, PGAP6, GALE, PRSS8, NEURL1, OPLAH, FBXW4, MAN1B1, RPS5, PDK2, CYC1, AIFM3, TESK1, TP53I11, C1QA, CALM3, RNF123, CLDN3, SLC7A8, C1QB, ACOT11, MYL6, LMAN2, TEAD3, TPRA1, RPS9, FNDC3B, RFXANK, CUEDC2, SERPINB5, ELOF1, TRPM4, SLC25A42, NECTIN1, CHMP1A, ELOB, ADGRG1, CDK5, NEU4
Column: Table1.xlsx-SI_INR_vs_HC-Id

Genes (191): CYC1, TESK1, CD160, EPHB3, PDK2, BMP1, FBXW4, PSMB6, FTL, ATP2C2, CUEDC2, CACFD1, IHH, CCDC9, FCER1A, ATP5MC2, TIFA, RPS9, MPND, WDTC1, PRDX5, SGIP1, FURIN, CCL24, SF3B5, MYL6, FNDC3B, C1QB, DAPK3, KLHDC3, VILL, GAPDH, TIMM17B, PLXNB2, RPL36, NEU4, ZNG1A, TMEM150B, BAP1, EMILIN1, TFPT, SLC37A4, KCNS3, HES6, SHD, ZBTB17, ZNF593, GDF15, ITPKC, NEURL1, SH2D6, ARRDC1, NCLN, MUC2, PRSS8, MS4A12, CD69, POLL, OSBPL7, EXOSC4, CYP2C18, ALPI, B3GNT6, BIRC3, CNOT12, MIGA2, MFAP4, TBC1D13, MNX1, RAB11FIP5, GRK2, APEH, GALE, SACK1E, HID1, SQLE, ELOF1, NFIC, RPS5, SCAP, APOBR, OPLAH, DUSP8, C1QC, SERPINB5, FIS1, CALM3, SYT17, PLEKHG3, ZDHHC12, PHPT1, SEC14L5, MOGAT2, ERBB2, TEAD3, GFUS, STARD3, HAS3, TFF3, CADM3, CLDN3, CHID1, LDHA, CDK10, ATG2A, FOLR2, RPS26, ELF3, SERF1B, HOPX, RNF123, AQP1, C1QA, SLC7A8, KLRD1, ASL, COPE, HDAC11, SMIM22, NDUFA3, CENPQ, TOM1, MAN1B1, LSR, PATL1, NHSL3, TP53I11, CBLC, RAB1B, COMMD4, TRPM4, MVP, ADGRG1, BET1L, SUFU, LCN2, BAIAP2L2, NBL1, FAM234A, SIDT2, RPL35, DYNLRB1, AIFM3, COL16A1, UBE2J1, ACOT11, RFXANK, PLTP, TMEM39B, LMAN2, TARS2, EIF3K, LRP1, SLC25A42, SDSL, MAP3K11, OAF, SLC52A3, KLRC4-KLRK1, CLIC6, NDUFA11, LZTS2, TMEM54, CD8A, MED15, ACOX2, NECTIN1, MT1A, IFT43, PTPN22, PGAP6, GAA, CCHCR1, VSIR, MOV10, SERINC2, NIBAN2, LAMTOR2, RBP2, TPRA1, DNAH1, CHMP1A, EPN1, CDK5, GBA1, DEFA5, SLC52A1, KLHL42, SLC66A1, FXYD3, ELOB
Column: Table1.xlsx-SI_INR_vs_HC-short_name

Genes (265): UBA1, EML2, SPINT1, ATP13A1, CELSR1, APEH, G6PD, EOMES, CNDP2, PLA2G2D, SLC2A5, KCTD17, PSMB8, BAIAP2L2, NCMAP, CST7, PFKL, MARCHF2, CORO1A, SLC12A7, EBP, TFPI, LMTK1, MSMO1, ZER1, DHCR24, DMTN, TOM1, ACO2, NRXN1, AGAP2, ACADS, QSOX1, PYCR1, GPM6B, PPP1R14D, TFF3, HIP1R, CYBC1, ATP6V0E2, RAC2, SAA1, ADGRE5, ALDH3A1, FKBP8, CD14, PMP2, BEST4, PSMB9, SMARCB1, RPL19, LCN2, AKT1S1, GRAP, ACOT2, GAPDH, ABCD1, SLC44A4, MSRB1, PRSS8, VPS28, SLC16A3, NEGR1, ST3GAL4, GRK2, SLC37A1, NKG7, EHD1, ARF1, PLAC8, LAMC1, GFER, AIP, TBC1D2, MVD, APOL2, NEFM, PPP4C, SH3BP5L, CDC25B, DHCR7, GPR15LG, SYNGR2, APRT, UBXN6, AOC1, RAB5C, CHID1, SBNO2, GALE, ARFGAP1, PLP1, RAB1B, DUOX2, P2RY8, FCGBP, PDE7B, CHI3L1, TAP1, RPL18A, CD72, RPS5, SKIC2, CD8A, PTOV1, HDGFL3, LAMTOR2, ST6GAL2, VILL, REPIN1, LIN7A, PLAAT4, SLC25A22, PKM, MUC20, IL2RB, HLA-F, IL22RA2, ITGB4, CD82, FCAMR, EVL, THEMIS, PSMB10, PLXNB2, AKR1A1, SREBF2, PRICKLE2, DPP7, ANGPT1, PML, DCTN1, PC, ADAM15, COPE, IDH3G, BAX, ACKR4, RPS9, THOP1, FASTKD4, AAMP, FCHO1, IL1R1, GAK, GPX2, TOP3B, ENTPD8, MUC5B, ERG28, GPT, NUP210, ALKAL2, CSK, SIT1, HMCN2, GRN, GFUS, H1-2, CDK16, SQLE, OTUB1, LDHD, NLRC5, PKP3, TAPBPL, RBM38, RPL28, TRAF7, LDLRAP1, PRELID1, CKB, ENO1, ROMO1, CYB5R3, GRINA, TBC1D10C, IMPDH1, IZUMO4, ISOC2, GSDMD, RAB25, RIPK3, SLIT2, SERPINA1, PNPLA2, SDF4, ASS1, PFKP, TNFRSF14, ADAMDEC1, TECR, MUC1, HBB, SPATA20, LSS, TMEM129, MINK1, MVK, ATP6V0D1, PRDX2, TKT, SIK1, MYO7B, ARSA, UCP2, CDH19, BSG, TRAFD1, ITM2C, MAN2B1, SLITRK6, SLC25A1, HR, MAPK8IP3, EIF6, CCAR2, ECE1, SH3GLB2, CDC42EP5, CLPTM1, GPR108, CLU, FERMT2, PHF19, TMEM54, ZBP1, TCIRG1, CCL5, OST4, CORO1B, JAK3, SCN7A, TRAF2, CYBA, EDIL3, MVP, FN1, RRBP1, PCNX3, MAMDC2, BMP5, ARHGDIA, LGALS9, ICAM2, BACE2, EDF1, ALDOA, NOXO1, PCSK9, VSTM2A, APOBR, PLEC, ABCA8, MS4A12, ZG16, LTF, LSR, ARAP1, NFKB2, NDUFB4, PREX2, LCK, POSTN, DAPK3
Column: Table1.xlsx-SI_IR_vs_HC-Id

Genes (264): QSOX1, CCAR2, FERMT2, ATP6V0D1, GPM6B, SKIC2, AAMP, POSTN, MSRB1, ACADS, RRBP1, CELSR1, AKR1A1, LAMC1, EDF1, SERPINA1, PLXNB2, PRSS8, CD8A, ARHGDIA, GRN, CD82, PMP2, PRDX2, ARF1, EBP, CHID1, CLPTM1, ALDOA, ECE1, EOMES, JAK3, IL2RB, G6PD, NDUFB4, UBA1, GALE, PNPLA2, MVK, NRXN1, APOBR, EHD1, HMCN2, ST6GAL2, OST4, ABCD1, ADAM15, LIN7A, SCN7A, AOC1, GPT, SMARCB1, SLC25A1, PREX2, PRELID1, IL22RA2, EIF6, AKT1S1, GAPDH, LSR, SLC16A3, ITGB4, PPP4C, SDF4, KCTD17, ADAMDEC1, PC, MVD, CDH19, TBC1D2, CD72, DUOX2, TMEM129, BACE2, RBM38, EML2, PFKL, FCHO1, PSMB8, BSG, CNDP2, REPIN1, TOP3B, MINK1, TAPBPL, ALDH3A1, TOM1, RPS5, BEST4, CCL5, PYCR1, ABCA8, FKBP8, NEGR1, GAK, ADGRE5, CST7, HR, DPP7, TBC1D10C, LSS, PCNX3, FCGBP, ISOC2, IMPDH1, AGAP2, TMEM54, MYO7B, NOXO1, APOL2, RAB25, H1-2, MSMO1, IZUMO4, EVL, PLEC, GRAP, EDIL3, MUC5B, APRT, NCMAP, ITM2C, SH3GLB2, FASTKD4, LTF, SIT1, SLIT2, DCTN1, GSDMD, VPS28, PDE7B, ST3GAL4, LCK, PSMB9, HLA-F, LDHD, BAX, CORO1A, RAB1B, PFKP, CORO1B, SLC25A22, GPX2, CDC25B, RPL19, CYB5R3, PLA2G2D, ZBP1, CD14, PLP1, CYBA, VILL, MUC1, TECR, P2RY8, LMTK1, ARSA, GPR15LG, NUP210, SAA1, GPR108, ROMO1, ACKR4, SLC37A1, PTOV1, GFUS, TRAF2, CDC42EP5, HDGFL3, APEH, NKG7, COPE, ACOT2, DAPK3, AIP, ACO2, RPS9, IDH3G, PLAAT4, TRAFD1, SLITRK6, SPATA20, ARFGAP1, SLC2A5, TFF3, THOP1, LAMTOR2, ATP6V0E2, ARAP1, PPP1R14D, CHI3L1, HIP1R, SPINT1, ENO1, SREBF2, NLRC5, SYNGR2, CLU, MUC20, PCSK9, MAN2B1, RPL18A, ZER1, PRICKLE2, TAP1, IL1R1, GRK2, DHCR7, SLC44A4, DHCR24, HBB, UBXN6, TKT, ASS1, TCIRG1, LCN2, PLAC8, OTUB1, TNFRSF14, BMP5, PKP3, FN1, CKB, SIK1, NEFM, GFER, SH3BP5L, CSK, FCAMR, SBNO2, ALKAL2, PKM, MAPK8IP3, TRAF7, PML, ENTPD8, SLC12A7, PHF19, CDK16, UCP2, SQLE, LDLRAP1, ICAM2, DMTN, TFPI, RAC2, RIPK3, ATP13A1, MAMDC2, LGALS9, CYBC1, RPL28, RAB5C, MVP, THEMIS, ZG16, PSMB10, VSTM2A, BAIAP2L2, NFKB2, ERG28, ANGPT1, GRINA, MS4A12
Column: Table1.xlsx-SI_IR_vs_HC-short_name

Genes (13): FAM47E, BCL2L2-PABPN1, ACP6, NPNT, FFAR4, PRXL2A, ZNF587B, EPB41L4A, NIBAN1, VWF, MT1A, EDAR, MGP
Column: Table1.xlsx-TI_INR_vs_IR-Id; Table1.xlsx-TI_INR_vs_IR-short_name

Genes (302): DNAJC13, LGALSL, SLC43A1, CR2, ALPK2, CWF19L2, AICDA, SLC39A7, CLIC5, GRAP, FCRL3, HM13, ITPRID2, PRRX1, CES1, KLF3, UBR2, SERPINA9, TEF, TM9SF2, FAM124B, WDFY1, LSAMP, CTSO, CEP350, AGMO, CPD, RELCH, ASAH2, TSTD2, LTF, BMPR2, ZC3H12C, TMEM144, ADGRE1, JAG1, RASGRF1, RNF170, CLDN12, TNIK, RBM43, KIF1B, COPS2, XRN1, IL13RA1, ANXA6, UBR1, C3, PLP2, PPARGC1B, CLCN5, HNF4G, FZD5, FFAR4, SLC39A9, EOMES, TMSB4X, FAM120AOS, NME1, ITFG1, PPM1M, NBAS, SGMS2, KAT2B, FCRL2, TMC6, P2RY1, RPL37A, ADCY3, TNFRSF13B, TJP1, TSPAN8, SYTL1, RBM47, ITGA6, CXADR, CNR2, RCC1, KLF5, SULT1B1, MT1M, ZKSCAN4, USP32, FRK, SLC20A1, SACK1B, ZNF701, NUP210, RPL26, LIMK1, SLC35F5, LGR4, SOWAHC, TMEM65, CTSZ, MIER3, BANK1, FPGT, LPCAT1, BMPR1A, ZNF350, LAIR1, MIER1, APH1A, SEMA6D, COL2A1, UHMK1, ZNF615, ABHD5, NCF1, TET2, SERPINA5, PGAM5, FCRL4, MPP7, SLC9A6, NR5A2, NAMPT, TCL1A, BLZF1, IMPA1, TLCD4, GALNT7, CD22, CLU, PEA15, DSG2, ZSCAN30, MOSMO, SLC25A19, CLEC17A, UEVLD, CCDC68, POLR1E, ATG2B, BRD10, CASP1, NGFR, VPREB3, RPL37, SLC13A1, KIF21B, STYK1, SIT1, MAGI1, CAMK2D, DENND1B, TC2N, PLA2G2D, THBS1, FCER2, GALC, N4BP1, RFC2, CLOCK, SLC30A1, RCOR1, SNX22, MRPL24, KMT2E, RINL, PAQR3, RHOV, TRIM40, INPP5D, MME, BLK, LYL1, SCARB2, PTK7, MT1H, RRS1, CDK4, KCNQ5, SPTLC3, RPL27, PPIH, FCRLA, NBEAL1, PRSS12, ITIH3, RND3, CTTNBP2NL, TNFRSF9, SAMD8, ENPP4, DYRK2, CD164, NR1H4, PRR14L, CD79B, CTBS, FMR1, RNF13, STRN3, CSNK1G3, CCR7, NECTIN3, MS4A1, LTA, BAZ1A, FCHO1, TLR10, PRRC2C, TMED9, ERRFI1, GSKIP, PFDN6, RARS1, ACP5, PCGF5, CD19, ADGRG7, ICOSLG, SLC5A6, ANKIB1, TRIM31, MAN1A1, ZNF726, ZFAND1, NIBAN3, SCAMP1, TEAD4, ATP9A, UQCC2, FCAMR, HRH1, TKT, APOC1, EEA1, FDCSP, PARD6B, NKAPD1, OAZ2, MACC1, FRS2, CCL23, RBAK, RNF19A, FBL, P2RY8, AIM2, BBOF1, POU5F1, RASGRP2, NCKAP5, TMEM163, PHACTR1, ACE2, FAM8A1, SDR16C5, ARAP2, GGT7, RASA3, LEF1, TNFRSF13C, PIK3IP1, GCNT1, NUDT12, DDX51, CXCL13, KRT10, LMBRD1, B3GNT5, CXCR4, PAX5, SCAPER, PRPF19, PDE4D, USP38, MICB, FGD3, BCAS4, KLHL20, RRP7A, ITGAL, SERINC1, UBE4A, SPTLC2, KCNAB2, NDFIP2, GP1BA, SVIP, KLF6, RPS8, MAP4K1, ADGRG6, SLC30A7, CD79A, RPS13, SNRK, VEZT, QPCTL, CCL22, SNRNP25, MAGI3, CD72, LRRC9, IMPDH2, MCOLN2, OTUD4, ANKMY2
Column: Table1.xlsx-TI_INR_vs_HC-Id

Genes (303): B3GNT5, CD72, CTTNBP2NL, SCAMP1, PCGF5, MIER1, PIK3IP1, NME1, RNF19A, CSNK1G3, RINL, CR2, RRS1, SLC20A1, RND3, MAGI3, GCNT1, RPS8, SLC5A6, LMBRD1, BMPR1A, TNIK, TNFRSF13B, CCR7, TJP1, CAMK2D, IMPA1, OAZ2, CLEC17A, SERINC1, KMT2E, TMED9, FBL, DDX51, NCKAP5, NR5A2, WDFY1, NCF1, TNFRSF13C, MAP4K1, PARD6B, LAIR1, DSG2, TCL1A, RASGRP2, USP32, RPL37A, PLP2, ZNF726, JAG1, RARS1, FMR1, TNFRSF9, SLC43A1, SLC39A7, SIT1, RFC2, TMEM163, TEAD4, SOWAHC, NBEAL1, TRIM31, SYTL1, RASGRF1, COPS2, POLR1E, USP38, ZNF701, ERRFI1, KLF5, SLC35F5, NR1H4, HNF4G, NBAS, SERPINA5, ITGA6, RCOR1, COL2A1, SLC25A19, NUP210, LTF, CCDC68, TMEM65, KCNQ5, CNR2, TRIM40, KIF1B, SLC30A7, RBAK, TMC6, DYRK2, GGT7, LYL1, UBE4A, GP1BA, CLCN5, SNRNP25, MCOLN2, ZNF350, NECTIN3, CLECL1, ITIH3, RNF13, FFAR4, ANXA6, MICB, PRRX1, RCC1, MACC1, BRD10, KLF3, ATP9A, ADGRE1, BLZF1, SVIP, PPARGC1B, AGMO, ITGAL, CWF19L2, TSPAN8, NAMPT, SCAPER, CES1, DNAJC13, ADGRG7, RHOV, MIER3, SERPINA9, PHACTR1, CLOCK, THBS1, NIBAN3, C3, RNF170, RRP7A, FPGT, SDR16C5, CCL23, PDE4D, RELCH, GALC, PEA15, NGFR, CDK4, NUDT12, CEP350, ANKMY2, CASP1, TKT, CLDN12, SNRK, ATG2B, KRT10, RPL37, APOC1, UEVLD, ADGRG6, FCER2, ANKIB1, FCRL4, POU5F1, ACP5, PTK7, IL13RA1, AIM2, TM9SF2, PRRC2C, LSAMP, FAM124B, FCAMR, ABHD5, EEA1, PAX5, SPTLC2, VEZT, MAN1A1, FGD3, CD19, CXADR, SLC13A1, P2RY8, QPCTL, TMEM144, CCL22, MAGI1, FCRLA, TLR10, BLK, DENND1B, ZKSCAN4, SPTLC3, SCARB2, HRH1, FDCSP, SEMA6D, UBR1, SLC9A6, LIMK1, TC2N, PLA2G2D, STYK1, APH1A, MME, FRK, UQCC2, ZSCAN30, INPP5D, CD79B, ADCY3, IMPDH2, MPP7, UHMK1, TLCD4, LGALSL, CTBS, FCHO1, PPIH, FCRL2, TMSB4X, LGR4, ARAP2, PPM1M, KCNAB2, CD79A, TSTD2, RPL27, GALNT7, N4BP1, LRRC9, CLU, NDFIP2, MS4A1, LTA, ZFAND1, ICOSLG, VPREB3, FRS2, FZD5, ZC3H12C, TEF, ACE2, KLHL20, OTUD4, PRR14L, LPCAT1, FAM8A1, KLF6, P2RY1, GRAP, PRSS12, ALPK2, CXCL13, STRN3, CPD, BAZ1A, NKAPD1, MRPL24, KAT2B, HM13, PFDN6, SLC30A1, AICDA, SACK1B, ZNF615, SGMS2, BBOF1, XRN1, ITPRID2, KIF21B, UBR2, RPL26, TET2, SULT1B1, CLIC5, RBM47, FAM120AOS, RPS13, RBM43, SNX22, CD22, FCRL3, PAQR3, SLC39A9, SAMD8, MOSMO, BMPR2, CTSO, LEF1, MT1M, ASAH2, BCAS4, CD164, PRPF19, EOMES, CXCR4, CTSZ, ITFG1, GSKIP, MT1H, RASA3, BANK1, ENPP4, PGAM5
Column: Table1.xlsx-TI_INR_vs_HC-short_name

Genes (876): ESCO1, TMSB4X, NCR3, TMEM45B, ST6GALNAC6, MTMR10, STMN3, ENG, P3H1, FMNL1, ARAP2, RPS6KA5, MAN1A1, UBE4A, CREBRF, P2RX5, BANK1, BGN, TNFRSF9, LSP1, CAMK2D, CD1C, NDFIP2, BANF1, BLK, MFSD8, SLC13A1, MMP11, LSMEM1, CTTNBP2NL, KMT2C, NCR3LG1, IL27RA, ZMYM2, SNX14, CXCL13, RPL27, FAABTP, GZMH, UAP1, PKM, PRR5L, TLK2, MAP4K1, DPH2, ZNF507, THOC2, NUP210, TKT, SRM, GMCL1, CLU, IGFBP7, DAPP1, RPL15, CRBN, RIPOR1, LEF1, TMC6, PAG1, CCDC93, RILPL2, RCHY1, ALPK2, CXADR, PTAR1, CCDC124, TCL1A, FCGR2B, MBTD1, SH3RF1, USP15, PNMA1, CPEB2, ADAM10, PLXND1, EIF3I, C3orf52, RPL26L1, MGAT4A, DEF6, FZD5, UCP2, CACNB2, GAPVD1, CAND1, CLEC17A, GABRP, CYTH4, BTC, CNN2, LBH, TMEM144, ZC3H13, EFCAB14, ITGB5, CR2, PALS2, LSAMP, HES1, CCNT1, LRRC19, PPARGC1B, LDOC1, PLCXD2, ANXA6, DNASE1L1, TAF15, PGAM5, TEF, CSNK1G2, CD22, GIGYF2, AICDA, RIPOR2, FMO5, FBXO25, EOMES, CCNG1, FLNA, NBEAL1, TRPM6, CD79A, ACVR2A, RAD54L2, ZDHHC13, AKAP6, GRAP, MAN2B1, RPL38, SLC39A9, MRPL18, SLC35D1, CD72, PDE8A, RAB3IP, FXYD5, SLC10A5, LIMK1, PRKCI, SEMA6D, MRRF, WAS, CHTF8, NOSTRIN, CUL5, MACC1, DICER1, CD83, MGP, IMPDH1, RMDN1, MED23, HLA-DOA, SHISAL2A, MSN, CD164, OTUD4, THY1, RND3, KLHDC10, MMRN2, SLC43A1, N4BP1, PARVB, CD37, ORC4, PHF20L1, RNF103, DUOX2, KDM5A, NR3C2, EEA1, CLEC11A, MYDGF, SMG1, UHMK1, LMO7, CEP350, SEMA7A, SLC27A2, COL1A2, NIBAN3, RPL7A, CCDC3, CDC14A, SPHK1, APOE, BMPR1A, NAPEPLD, EML2, KIF21B, ITGB2, TMC8, SLC2A1, GGNBP2, MIGA1, ADGRG5, TBC1D32, ST6GAL1, BATF, SCAND3, NEDD4L, TMEM178B, NFATC1, MACROH2A2, HTR4, WIPF3, CD5, PTPRD, ANKIB1, TMEM87B, NR5A2, OAZ2, REV1, GNA12, GIPC3, MALRD1, GCOM1, RPL12, GRIA1, C3, ZRANB2, NECTIN3, SPTLC3, GAL3ST4, CCDC167, WDR33, XRN1, ZNF292, MAP4K3, CD81, SIT1, PPP1R18, DCUN1D4, SENP6, SLC8A1, TSTD2, NABP1, RELT, LSM11, SPN, TUBA1A, AVL9, MGAM2, RAC2, SEMA3G, POLD2, GCLM, SEPTIN6, GREM1, TNKS, ANKRD26, ATP8A1, CCL21, ZNF528, ANKRD17, CSRP2, SERPINE2, CCNL1, CCP110, GSKIP, AFF4, ZNF224, IL22RA2, GON4L, TIPE2, B3GALT5, RPL18A, PLTP, HYCC2, KLF3, MROH7, EPHB6, ICAM2, TGFB1, PBX1, LCN15, TMX3, SOWAHC, U2SURP, DNAL4, ERI2, BCL2L15, LST1, TMEM245, PRR14L, IREB2, MARCHF5, HCST, PHACTR1, PELI2, ALDH4A1, VAV1, DLG3, RPS16, PPARGC1A, VIM, PCED1B, CD27, TNFRSF13B, RPS12, RASSF2, GULP1, SEPSECS, PARVG, MS4A1, DDAH2, ITPKB, TLN1, RPS7, GRK6, PLPP6, RPL37, VNN2, DAB1, GALC, MIA2, DOP1A, PAWR, NCF1, NINJ2, PRRC2C, VAV3, CERS6, TSPAN8, RPS8, SLC17A9, PDE4D, ADD2, PTPN6, FAM78A, LMBRD1, FAM8A1, ZNF726, CARMIL1, TNFSF11, FMR1, MFSD12, ARHGAP42, ZFX, MTHFD1L, PLD4, CXXC4, PAX5, METAP1, SLC30A7, MARCHF2, PRELID2, DNASE2, LRRC31, RPL10A, PSMB6, RUFY2, S100A4, PFKFB3, SYNGR1, CCDC68, RAPGEF5, SP1, TENT2, TGIF2, FGD4, LIMD2, SLC39A7, SPRED1, CNPY4, EPC1, MIER3, GJB3, ITGA6, TRAF6, EXOC6B, SPARC, BACH1, MICB, SOX8, RALGAPA1, RELCH, FCRL4, HYAL2, PFKFB2, SNN, NHSL1, FCRL2, ABCA10, PPARA, ATE1, DPY19L3, IL13RA1, AEBP1, BCAS4, SCIN, SMAD4, AGAP2, ERBIN, CXCR4, PHLPP2, BCR, LCOR, WDR7, AKAP9, GNAI2, GAB1, UBR2, MOSMO, GAREM1, ZNF714, GUCY2C, PRPF19, RHBDF2, TRMT112, RPL4, CLDN12, SERPINA9, KMT2E, STYK1, GP1BA, CLIP3, GPSM3, CCL22, SPRY3, GUF1, NR1H4, ZNF428, FCMR, RPS3, DDX51, LY86, MARCHF6, LCK, CCR7, MYNN, ZNF382, AP1AR, MYL6B, CNR1, RASA3, TREML2, PRKG2, ZC3H12C, SELL, MFGE8, FCHO1, TNFSF12, PLEKHB1, UQCC2, MAP2K6, VEZT, TUG1, ZC3H14, NCKAP5, HCLS1, DDX27, TUBA4A, STRN, RPL37A, DNAJC25, DOCK5, MINDY2, USP53, TMC5, TET2, DSP, PAXIP1, WDFY4, CD19, ZGRF1, SLC26A2, MRTO4, NPM3, ARHGAP9, ACP5, CACNA1D, PPP6R3, KCNN4, PCNX4, SASH3, CPNE5, SLC10A2, CLDN8, AASS, CR1, HMOX1, DEFA6, VPREB3, HBB, NLRP1, EIF4E3, KIN, ITIH3, CHML, YAP1, TMEM65, FOLR2, ACAP2, TRAPPC11, ATP6V0E2, BROX, FRK, C11orf21, SNX22, RAPH1, CXCR5, SLC38A5, BTK, ZFP91, SERPINH1, EXOC1, RBAK, VPS26A, LPP, CNKSR3, GNG7, TOGARAM1, CARD11, NEO1, PAQR7, CLIC5, DNAJC16, CPEB3, CD52, HOOK1, RINL, GCNT1, CORO1A, LTF, NOL6, MME, KLHL28, PPIB, TLR10, TCF7, CHGA, PUS1, NECAP1, NFAT5, ST8SIA1, TAB3, ARHGDIB, PLA2R1, CD40, BRD10, MORC3, TNFRSF13C, GNAQ, C2CD5, TRIM33, PIK3IP1, ADH6, ZNF350, CCM2, INPP5D, MTUS1, TRIM44, RUVBL1, PRDX2, APPL1, ELN, RCOR1, ATXN7, ZDHHC21, LRRFIP2, LMBRD2, GSK3B, ANKMY2, GIPC2, SLC35F5, CCL23, LTA, PLA2G2D, IL21R, ACVR2B, SPOCK2, KDM7A, RC3H1, DYRK2, TGFA, FGD6, MCM5, MAGI3, OST4, ABO, FPGT, SH2D1A, AFF1, MBIP, GRK5, MED14, SYT12, LGALS1, RASGRF1, CD2AP, ASPA, AKNA, MIA3, RASGRP2, SORL1, FSCN1, MFAP2, SLC30A1, CMTR2, ROCK2, EEF1B2, CNR2, SPG11, PLA2G12A, CBX6, NBPF1, ADGRG7, PTGR3, FAM135A, SLC20A1, KCNJ13, NDEL1, NLE1, ORAI2, SLC17A4, RAB5C, COX7A1, INO80D, SON, TNFSF15, CLCN5, USP30, SEMA4C, RBM47, CTSZ, AIM2, NTRK2, TJP1, LOXL2, BMAL1, ENPP1, HIPK3, PACS1, ADAM8, USP11, CD79B, RANBP1, TSPAN33, TMED9, MCTP2, KDM6A, FGD3, ZNF451, SPAG9, CYP4V2, A1CF, H3-3A, OPHN1, MKLN1, VASH2, ESYT1, FCER2, RAB37, PAPLN, RRS1, RNASE1, ACTN1, ACAP1, LIN7A, PDE3A, RPS29, UBR1, KIAA1328, GNAS, KAT2B, DDHD2, ZNF24, ZSCAN30, LTB, SPINK4, FDCSP, BMP7, ZNF28, EHD3, MAOA, RBP5, ACVR1C, ICOSLG, TMPPE, NT5DC2, SST, IL16, APPBP2, SYNJ1, PPM1M, EVL, SLC9A6, CAPG, SPIB, BTLA, ASB2, ALOX5, BMP3, HEATR5B, EMP3, BIRC6, SPTLC2, SGMS2, IKZF5, PPARG, RNF170, ICAM3, DPT, MARS1, TMEM168, SCAPER, LPL, GP2, SDF2L1, SEPTIN1, MGAM, MYSM1, ITGAL, DNAJC13, PEA15, NCBP3, SLC5A12, BRAF, CEP120, SIRPG, CD4, APH1A, SDR16C5, ZNF561, NCOA1, CCDC186, LGR4, CHD1, SLC5A8, ADD3, SETX, CHRNA3, IFT74, PREX1, TIAM2, IGFBP2, ARID2, BRWD1, KRT10, KIDINS220, PCLO, TFEC, C16orf54, SP140, TUBA1B, BLTP1, FASTKD3, SPSB1, FCRL3, BMP2, GEMIN4, PAXBP1, ZNF701, RBM38, ISLR, ARHGAP30, PPP1R16B, LGALSL, ZBTB21, ARHGEF7, TMEM116, OXSR1, ZNF518A, MOB3B, BHLHE41, PIAS1, RICTOR, SLC30A4, ITPRID2, HIF1AN, SFMBT1, TNRC6A, IFRD2, PDHX, SCML1, HVCN1, BRIP1, ZNF12, PLRG1, SLF2, KYAT1, PRKAA1, RAB2B, FCRLA, CCDC86, CASP1, PRRX1, SAP30L, ALPK1, RCC1, KIAA1217, PHF19, MAP3K2, HNF4G, DAD1, IMPDH2, LUZP1, SEMA4D, ITGB7, GDF7, SH3RF2, THAP6, SERPINA5, ZNF436, CCDC14, P2RY8, USF3, NT5C2, FAR1, LYL1, HSPB8, DENND4C, ATG2B, NUDT16, CHST2, TET3, PFDN6, ANKRD50, DERL3, SMARCB1, ABCA5, S1PR1, DEPP1, PCGF5, GOLGA1, IFFO2, TIMP1, TRIM40, FRMD3, RUNDC3B, LARP7, POU2AF1, FBXO9, PRLR, GYPC, SYTL1, CCR4, AP1G1, TFEB, NEDD4, MYC, MON2, PIK3CD, BAZ2B, KLF5, CAPZB, LRP6, FBL, CSNK1G3, SCAMP1, JAK3, KCNC3, DDIT4, FRYL, CTSO, CIPC, SLC41A2, SULF2, HM13, NHLRC3, MRPL24, KCNAB2, GOLGB1, PKN2, RPS5, CYBRD1, FAM47E, HS2ST1, USP34, RSPO3, STAP1, FADS1, RPL19
Column: Table1.xlsx-TI_IR_vs_HC-Id

Genes (871): TBC1D32, CD40, TMEM65, RPS29, AKAP9, DNAJC25, C2CD5, LGALSL, IMPDH2, LEF1, CR1, CCDC68, DNAJC13, NFAT5, CHRNA3, NR3C2, PLA2G12A, LTF, USP30, MME, UBR1, SLC10A5, PGAM5, VEZT, CARMIL1, ADH6, DDIT4, BCR, TMEM45B, GCOM1, PHF19, HLA-DOA, PCED1B, TNFSF11, KLHL28, CCNL1, LIMD2, ZNF12, ICAM2, PDE3A, SYNGR1, NOSTRIN, SAP30L, ARHGDIB, PAWR, AIM2, ENPP1, RASSF2, ZC3H12C, IFFO2, BMPR1A, HIF1AN, CYBRD1, SASH3, SDR16C5, HTR4, GAB1, BMP3, DUOX2, GSK3B, BRWD1, ALPK1, SEMA4D, METAP1, GNA12, BTC, OTUD4, UBR2, SNX22, BRD10, CD79B, ZNF561, SST, FGD4, HM13, PPP1R16B, RPL15, PTPN6, THY1, CD22, NIBAN3, RCHY1, ITGB5, LPP, KIF21B, CCL21, DPT, SLF2, BHLHE41, SLC30A7, SLC39A7, YAP1, VAV3, PAXIP1, ESYT1, BIRC6, EPC1, CLIC5, NPM3, RC3H1, DLG3, BANF1, PPP1R18, SRM, IFT74, TSPAN33, PRKAA1, KIAA1217, FCRLA, SERPINA9, SORL1, LSM11, SERPINH1, ITIH3, TFEC, RIPOR1, FAM8A1, MTUS1, PFDN6, FAM135A, SPOCK2, SCAND3, MGP, XRN1, CXCR4, RPS8, RAB37, IFRD2, NUDT16, CD19, ATP6V0E2, GNAS, DNAJC16, ALDH4A1, ABO, PARVB, MAP3K2, ST6GAL1, STYK1, KYAT1, ASB2, ERBIN, DAD1, TMC5, CCDC14, CCDC124, NCBP3, RPL7A, CCL23, GP1BA, LIMK1, MRPL24, LRRC31, CD83, CXADR, ZNF292, GZMH, CXCL13, CAPG, S1PR1, RSPO3, NCR3LG1, KCNJ13, MFGE8, NDEL1, ATG2B, SLC27A2, TNKS, PPIB, CD4, ZMYM2, USP34, RNF170, SFMBT1, DDAH2, DCUN1D4, GIGYF2, PPARA, MAP2K6, COX7A1, FRK, MYSM1, ACVR2B, SEMA3G, FCHO1, WDR7, EXOC6B, ENG, PPP6R3, RPL10A, C3, NEO1, DYRK2, LARP7, ROCK2, HSPB8, DICER1, SIT1, ZDHHC13, ZFX, ADD2, IGFBP7, LRP6, WIPF3, PRDX2, RPL19, MS4A1, SMG1, CCDC3, UAP1, AGAP2, SPTLC2, LCN15, DEPP1, KIN, PRR5L, MMP11, ANXA6, TUBA1B, ZSCAN30, SLC30A4, IL13RA1, ESCO1, NFATC1, WAS, GNG7, OST4, TCF7, ACP5, CACNB2, CBX6, GOLGA1, ATP8A1, BTK, ZNF350, SPIB, MRPL18, TMEM245, PCGF5, RPL18A, KCNN4, FCGR2B, RBM47, RASGRF1, CHST2, GRIA1, EPHB6, KDM5A, TNRC6A, RASGRP2, PARVG, CD164, IKZF5, LSMEM1, RPL37, TAB3, AP1G1, RBAK, CACNA1D, REV1, ZNF518A, SLC5A12, TNFSF15, DOP1A, NINJ2, LDOC1, FMO5, ORC4, MAGI3, RAB5C, APPBP2, CLCN5, PDE8A, FCRL2, FBXO9, TGIF2, TSTD2, FAM47E, PTAR1, ARHGAP42, ATXN7, LY86, TNFRSF9, GAPVD1, HS2ST1, ORAI2, P3H1, NOL6, STMN3, CCNT1, GCLM, RPS16, SPN, PLRG1, FADS1, ZRANB2, POLD2, TJP1, UBE4A, TGFB1, KLF5, SPRED1, BAZ2B, CASP1, GULP1, PIK3CD, ANKRD50, SPARC, TREML2, GALC, CLIP3, RHBDF2, EIF4E3, RILPL2, CXXC4, EEA1, MED23, LMO7, SPHK1, IL16, NAPEPLD, RELT, SETX, KLF3, PPARG, MGAT4A, PLA2R1, CCR4, LOXL2, NHSL1, LBH, CCP110, SPINK4, SEPSECS, HYCC2, ISLR, GABRP, USP11, RNF103, NCR3, S100A4, ELN, PRPF19, GEMIN4, EIF3I, FCRL3, BRIP1, SOWAHC, MROH7, VNN2, ITPKB, CHGA, TLR10, ICAM3, C16orf54, NCF1, CNR1, TUBA1A, HBB, NLE1, MYNN, WDR33, CCDC167, BGN, SCAMP1, UQCC2, IL21R, TAF15, CLEC11A, LST1, MFSD12, DSP, NEDD4L, BCAS4, CD81, TKT, GJB3, ADD3, PACS1, APPL1, SLC39A9, ANKRD26, STRN, AFF4, MRRF, RANBP1, TMEM168, RND3, FDCSP, DERL3, TENT2, CTSZ, GNAQ, SLC17A4, PDE4D, DOCK5, EVL, ACVR2A, TMC6, SLC9A6, PFKFB3, RAD54L2, LTB, H3-3A, SYNJ1, FLNA, GUF1, MGAM2, TMED9, CCR7, EMP3, NR1H4, MED14, SLC10A2, AFF1, FGD3, PTPRD, SOX8, SERPINA5, PLXND1, PUS1, TIMP1, ITGB7, RICTOR, FRMD3, FBL, ZNF28, ERI2, ITGA6, PDHX, SEMA7A, CAND1, KCNC3, APH1A, MTMR10, SNN, FCRL4, KMT2C, ADAM10, CNN2, MINDY2, SH2D1A, RCC1, ZBTB21, DAPP1, SLC13A1, SP140, CCDC186, VIM, TRIM44, TOGARAM1, TMX3, NCOR2, AEBP1, RRS1, FAR1, PIK3IP1, MTHFD1L, PAG1, PAQR7, CREBRF, RBM38, MACC1, APOE, CD72, PRELID2, INPP5D, MIA2, SYT12, PRLR, ZNF451, PRRC2C, RASA3, ABCA10, LRRC19, PKM, ZNF507, SH3RF1, TRPM6, DPH2, PCNX4, AKNA, GUCY2C, GAREM1, SLC26A2, CD1C, PAX5, CSNK1G3, SCAPER, TRIM40, ZNF528, PLTP, RAB2B, MYDGF, CD5, ASPA, PIAS1, TIPE2, TCL1A, DDX27, PPARGC1B, SLC20A1, GAL3ST4, GNAI2, RALGAPA1, NEDD4, KDM7A, LTA, ATE1, LGR4, PAXBP1, NUP210, GGNBP2, MFAP2, FXYD5, TGFA, LGALS1, RPL4, DNASE1L1, ACAP2, GPSM3, RCOR1, EHD3, ITPRID2, MYC, DDHD2, TMEM116, RPS3, MMRN2, NBPF1, ADGRG5, ACAP1, U2SURP, EOMES, MGAM, SDF2L1, HYAL2, CD2AP, ITGAL, KDM6A, RAPGEF5, DAB1, FAABTP, SPTLC3, PAPLN, TNFRSF13B, AP1AR, CLU, EEF1B2, CCM2, USF3, SLC8A1, CNR2, UCP2, ANKMY2, ALOX5, RELCH, ANKRD17, SLC17A9, SLC35D1, ALPK2, TMEM144, LUZP1, EML2, SPRY3, JAK3, GDF7, MFSD8, SLC5A8, CEP350, MCM5, HMOX1, BANK1, C11orf21, FGD6, C3orf52, PPM1M, FPGT, CDC14A, ZDHHC21, GIPC2, DEFA6, SLC38A5, GREM1, SLC30A1, PLCXD2, SCML1, PCLO, VASH2, NTRK2, TRIM33, FCER2, TRAF6, AVL9, ADGRG7, TFEB, TRAPPC11, RPL26L1, HES1, CD27, BLK, NECAP1, DENND4C, ADAM8, CD52, DDX51, KIDINS220, CPEB2, LCK, CYTH4, ANKIB1, BRAF, CPEB3, ITGB2, CAPZB, SIRPG, NECTIN3, SPG11, MICB, ST6GALNAC6, PELI2, HCST, AKAP6, TET2, SPSB1, FOLR2, ARHGAP9, GOLGB1, RUNDC3B, OXSR1, MKLN1, FAM78A, GYPC, FZD5, RPL12, WDFY4, SELL, ARAP2, PRKG2, AICDA, CD79A, PRKCI, CLDN12, GRK6, KAT2B, FMNL1, MAN2B1, MIA3, CCDC93, PLEKHB1, CTSO, MBTD1, FCMR, SLC2A1, PREX1, PHLPP2, BROX, MSN, GSKIP, ZNF701, CLDN8, SON, TMPPE, RIPOR2, KIAA1328, TEF, GON4L, GCNT1, NCKAP5, ACTN1, RUVBL1, HOOK1, PFKFB2, SERPINE2, MOSMO, CCDC86, HEATR5B, CLECL1, PKN2, LMBRD2, ACVR1C, FMR1, MACROH2A2, FBXO25, THAP6, KCNAB2, MALRD1, TUBA4A, CERS6, PLA2G2D, PPARGC1A, SMARCB1, TIAM2, NABP1, FSCN1, HNF4G, SP1, BLTP1, A1CF, N4BP1, RAB3IP, LIN7A, TUG1, USP53, NT5C2, SEMA6D, CEP120, FASTKD3, NR5A2, CCNG1, CHD1, CMTR2, PRRX1, GRAP, CSRP2, RPS12, IL22RA2, MAN1A1, CNKSR3, RBP5, LYL1, CCL22, ARID2, PHF20L1, STAP1, KLHDC10, ST8SIA1, THOC2, FRYL, ZNF382, ABCA5, ARHGAP30, GMCL1, RPL27, ZNF224, ICOSLG, LSP1, CORO1A, ZNF428, SLC35F5, LSAMP, AASS, BTLA, SHISAL2A, MRTO4, CD37, RPS5, ZNF24, IGFBP2, UHMK1, TET3, SH3RF2, RAPH1, SNX14, HIPK3, ZNF714, DNASE2, CYP4V2, MAP4K3, GIPC3, SULF2, PEA15, VPREB3, ARHGEF7, BATF, SEMA4C, OAZ2, IREB2, TSPAN8, NT5DC2, ZGRF1, PTGR3, SPAG9, NLRP1, VAV1, CR2, EXOC1, CARD11, CPNE5, POU2AF1, KRT10, TMSB4X, MCTP2, PRR14L, P2RY8, RUFY2, MBIP, TMC8, RPL37A, CSNK1G2, BACH1, PHACTR1, BMP7, ZC3H13, ZFP91, MAOA, NCOA1, CRBN, HCLS1, SYTL1, MIGA1, MYL6B, SENP6, RPS6KA5, RAC2, P2RX5, TNFRSF13C, SCIN, CLEC17A, RINL, RPL38, VPS26A, LCOR, CTTNBP2NL, DEF6, TMEM178B, PSMB6, IMPDH1, ZNF436, PBX1, TRMT112, SGMS2, BMP2, MORC3, COL1A2, CIPC, CAMK2D, PLD4, MOB3B, MIER3, GRK5, CXCR5, GP2, NHLRC3, DNAL4, PNMA1, LPL, HVCN1, MON2, TMEM87B, RMDN1, TNFSF12, RNASE1, EFCAB14, KMT2E, CHML, IL27RA, USP15, OPHN1, B3GALT5, PLPP6, MAP4K1, NDFIP2, TLK2, SMAD4, TLN1, SLC41A2, SLC43A1, CUL5, ZC3H14, INO80D, BCL2L15, LRRFIP2, DPY19L3, LMBRD1, CHTF8, NBEAL1, BMAL1, ZNF726, RPS7, CNPY4
Column: Table1.xlsx-TI_IR_vs_HC-short_name

Genes (11): EIF1, POSTN, CASP3, MSI2, SPTBN1, RWDD1, ACE2, TBL1XR1, PI4KA, TIMM8A, HLA-DRB1
Column: Table2.xlsx-SI_INR_vs_IR-name

Genes (25): PPIC, TBL1XR1, MRPS21, MYADM, PSMB9, ARHGEF6, CDK5, SLC9A1, TAX1BP3, SKP1, PSMB10, RBM8A, CD38, CDC42SE2, PUS1, AIDA, BET1, TACO1, RWDD1, FN3K, IYD, ADH6, ARAP1, DNAJC5, RRAS2
Column: Table2.xlsx-SI_INR_vs_HC-name

Genes (57): TACO1, PECR, NR3C1, TAX1BP3, EPG5, PTTG1IP, TAF10, EIF4E, COX7C, COG2, EMILIN2, GPD1, NIFK, CDK5, MRPS21, HPCAL1, ARHGEF6, ARAP1, CD38, SLC9A1, CTPS2, PIK3C3, SNAPIN, NLRP6, ADPGK, MGST3, CHKB, BAIAP2L2, AIDA, SNF8, PPIC, SLC39A11, SF3B6, ADH6, FYTTD1, RRAS2, MYADM, MTOR, CLNS1A, DNAJC5, MRPL3, SKP1, SPTBN1, NIT1, HLA-DRB1, STAP2, C1S, PUS1, CDC42SE2, PITPNA, DENND10, ISG15, SACM1L, NUP62, FN3K, LCMT1, BET1
Column: Table2.xlsx-SI_IR_vs_HC-name

Paper: PMC12484174
